Paper: PMC6498862
Gene lists read by software from the paper's tables and supplementary files (Rummagene). Names were converted to human gene symbols, whatever the organism studied; row order is not kept.

Column: Data_Sheet_3.CSV--SYMBOL
Caption: which have been shown to affect cell migration (Figure 6D, Supplementary Table 3, and **Supplementary Data Sheet 3**)  Matching of genes in two strongly affected pathways (“focal adhesion” and “actin cytoskeleton”) against three independent gene datasets containing: (i) a set TARGET gene and (ii) migration related genes from published articles. 14 core DE genes from three datasets including CTNNB1, CDH1, AKT1, AKT2, AKT3, CCND1, MAPK1, JAK2, APC, CDK4, RB1, PIK3CA, and PTEN, are known to have effects on cell migration  Click here for additional data file
Genes (1484): ABI2, ABL1, ABL2, ACP1, ACTB, ACTG1, ACTN1, ACTN2, ACTN3, ACTN4, ACVR1, ACVR1B, ACVR1C, ACVR2A, ACVR2B, ADCY1, ADCY2, ADCY3, ADCY4, ADCY5, ADCY6, ADCY7, ADCY8, ADCY9, ADORA2A, ADORA2B, AFDN, AGTR1, AKT1, AKT1S1, AKT2, AKT3, ALCAM, ALK, AMH, AMHR2, ANGPT1, ANGPT2, ANGPT4, APAF1, APBB1IP, APC, APC2, APPL1, AQP1, AQP10, AQP11, AQP12A, AQP2, AQP3, AQP4, AQP5, AQP6, AQP7, AQP8, AQP9, AR, ARAF, ARAP3, AREG, ARF6, ARHGAP35, ARHGAP5, ARHGDIA, ARHGEF1, ARHGEF11, ARHGEF12, ARHGEF4, ARHGEF6, ARHGEF7, ARNT, ARNT2, ARPC1A, ARPC1B, ARPC2, ARPC3, ARPC4, ARPC5, ARPC5L, ASXL1, ATF2, ATF4, ATF6B, ATM, ATP6V1A, ATP6V1B1, ATP6V1B2, ATP6V1C1, ATP6V1C2, ATP6V1D, ATP6V1E1, ATP6V1E2, ATP6V1F, ATP6V1G1, ATP6V1G2, ATP6V1G3, ATP6V1H, ATR, AURKA, AXIN1, AXIN2, AXL, BAD, BAG4, BAIAP2, BAK1, BAMBI, BAP1, BAX, BBC3, BCAR1, BCL2, BCL2L1, BCL2L11, BCL3, BCR, BDKRB1, BDKRB2, BDNF, BID, BIRC2, BIRC3, BIRC5, BIRC7, BMP2, BMP4, BMP5, BMP6, BMP7, BMP8A, BMP8B, BMPR1A, BMPR1B, BMPR2, BPNT2, BRAF, BRAP, BRCA1, BRCA2, BRD2, BRD3, BRD4, BRK1, BTRC, BUB1B-PAK6, C8orf44-SGK3, CAB39, CAB39L, CACYBP, CADM1, CADM3, CALM1, CALM2, CALM3, CALML3, CALML4, CALML5, CALML6, CAMK2A, CAMK2B, CAMK2D, CAMK2G, CAPN2, CASP10, CASP3, CASP7, CASP8, CASP9, CAV1, CAV2, CAV3, CBL, CCDC6, CCL2, CCL20, CCL5, CCN4, CCNA1, CCND1, CCND2, CCND3, CCNE1, CCNE2, CD19, CD2, CD22, CD226, CD274, CD276, CD28, CD34, CD4, CD40, CD40LG, CD44, CD58, CD6, CD80, CD86, CD8A, CD8B, CD99, CDC37, CDC42, CDC42BPA, CDH1, CDH12, CDH15, CDH2, CDH3, CDH4, CDH5, CDIPT, CDK12, CDK2, CDK4, CDK6, CDKN1A, CDKN1B, CDKN2A, CDKN2B, CDS1, CDS2, CEBPA, CEBPB, CER1, CFL1, CFL2, CFLAR, CHAD, CHD8, CHRD, CHRM1, CHRM2, CHRM3, CHRM4, CHRM5, CHUK, CKS1B, CKS2, CLDN1, CLDN10, CLDN11, CLDN14, CLDN15, CLDN16, CLDN17, CLDN18, CLDN19, CLDN2, CLDN20, CLDN22, CLDN23, CLDN24, CLDN25, CLDN3, CLDN4, CLDN5, CLDN6, CLDN7, CLDN8, CLDN9, CLIP1, CNR1, CNTN1, CNTN2, CNTNAP1, CNTNAP2, COL1A1, COL1A2, COL2A1, COL4A1, COL4A2, COL4A3, COL4A4, COL4A5, COL4A6, COL6A1, COL6A2, COL6A3, COL6A5, COL6A6, COL9A1, COL9A2, COL9A3, COMP, CREB1, CREB3, CREB3L1, CREB3L2, CREB3L3, CREB3L4, CREB5, CREBBP, CRK, CRKL, CRTC2, CSF1, CSF1R, CSF2, CSF2RA, CSF2RB, CSF3, CSF3R, CSH1, CSH2, CSNK1A1, CSNK1A1L, CSNK1E, CSNK2A1, CSNK2A2, CSNK2A3, CSNK2B, CTBP1, CTBP2, CTLA4, CTNNA1, CTNNA2, CTNNA3, CTNNB1, CTNNBIP1, CTNND1, CTTN, CUL1, CUL2, CX3CL1, CXCL1, CXCL10, CXCL12, CXCL2, CXCL3, CXCL5, CXCL8, CXCR4, CXXC4, CYCS, CYFIP1, CYFIP2, DAAM1, DAAM2, DAB2IP, DACH1, DAPK1, DAPK2, DAPK3, DCC, DCN, DDB2, DDIT4, DDR2, DEPDC5, DEPTOR, DGKA, DGKB, DGKD, DGKE, DGKG, DGKH, DGKI, DGKK, DGKQ, DGKZ, DIAPH1, DIAPH2, DIAPH3, DKK1, DKK2, DKK4, DLL1, DLL3, DLL4, DNM1L, DNMT3A, DOCK1, DOCK4, DRD2, DSTN, DVL1, DVL2, DVL3, E2F1, E2F2, E2F3, E2F4, E2F5, EDN1, EDNRA, EDNRB, EFNA1, EFNA2, EFNA3, EFNA4, EFNA5, EGF, EGFR, EGLN1, EGLN2, EGLN3, EIF4B, EIF4E, EIF4E1B, EIF4E2, EIF4EBP1, ELK1, ELOB, ELOC, EML4, ENAH, EP300, EPAS1, EPHA2, EPHA3, EPO, EPOR, ERBB2, ERBB3, ERBB4, ERCC2, EREG, ERG, ERRFI1, ESAM, ESR1, ESR2, ETS1, ETS2, ETV1, ETV4, ETV5, ETV6, EWSR1, EXOC2, EXOC4, EXOC5, EXTL3, EZH2, EZR, F11R, F2, F2R, F2RL3, FADD, FARP2, FAS, FASLG, FBXW11, FBXW7, FER, FGD1, FGD3, FGF1, FGF10, FGF16, FGF17, FGF18, FGF19, FGF2, FGF20, FGF21, FGF22, FGF23, FGF3, FGF4, FGF5, FGF6, FGF7, FGF8, FGF9, FGFR1, FGFR2, FGFR3, FGFR4, FH, FLCN, FLNA, FLNB, FLNC, FLT1, FLT3, FLT3LG, FLT4, FMNL1, FN1, FNIP1, FNIP2, FOS, FOSL1, FOXO1, FOXO3, FOXO4, FPR1, FRAT1, FRAT2, FRK, FST, FYB1, FYN, FZD1, FZD10, FZD2, FZD3, FZD4, FZD5, FZD6, FZD7, FZD8, FZD9, G6PC1, G6PC2, G6PC3, GAB1, GAB2, GADD45A, GADD45B, GADD45G, GDF5, GDF6, GDF7, GH1, GH2, GHR, GIT1, GLG1, GLI1, GLI2, GLI3, GNA11, GNA12, GNA13, GNAI1, GNAI2, GNAI3, GNAO1, GNAQ, GNAS, GNB1, GNB2, GNB3, GNB4, GNB5, GNG10, GNG11, GNG12, GNG13, GNG2, GNG3, GNG4, GNG5, GNG7, GNG8, GNGT1, GNGT2, GPC4, GRB10, GRB2, GRIN1, GRIN2A, GRIN2B, GSK3B, GSN, GSTA1, GSTA2, GSTA3, GSTA4, GSTA5, GSTM1, GSTM2, GSTM3, GSTM4, GSTM5, GSTO1, GSTO2, GSTP1, GSTT1, GSTT2, GSTT2B, GYS1, GYS2, HDAC1, HDAC2, HES1, HES5, HEY1, HEY2, HEYL, HGF, HHIP, HIF1A, HLA-A, HLA-B, HLA-C, HLA-DMA, HLA-DMB, HLA-DOA, HLA-DOB, HLA-DPA1, HLA-DPB1, HLA-DQA1, HLA-DQA2, HLA-DQB1, HLA-DRA, HLA-DRB1, HLA-DRB3, HLA-DRB4, HLA-DRB5, HLA-E, HLA-F, HLA-G, HMOX1, HRAS, HSP90AA1, HSP90AB1, HSP90B1, HSPB1, HTR7, IBSP, ICAM1, ICAM2, ICAM3, ICOS, ICOSLG, ID1, ID2, ID3, ID4, IDH1, IDH2, IFNA1, IFNA10, IFNA13, IFNA14, IFNA16, IFNA17, IFNA2, IFNA21, IFNA4, IFNA5, IFNA6, IFNA7, IFNA8, IFNAR1, IFNAR2, IFNB1, IFNG, IFNGR1, IFNGR2, IGF1, IGF1R, IGF2, IKBKB, IKBKG, IL12A, IL12B, IL12RB1, IL12RB2, IL13, IL13RA1, IL15, IL15RA, IL18R1, IL1B, IL2, IL23A, IL23R, IL2RA, IL2RB, IL2RG, IL3, IL3RA, IL4, IL4R, IL5, IL5RA, IL6, IL6R, IL6ST, IL7, IL7R, ILK, IMPA1, IMPA2, INHBA, INHBB, INHBC, INHBE, INPP1, INPP4A, INPP4B, INPP5A, INPP5B, INPP5D, INPP5E, INPP5F, INPP5J, INPP5K, INPPL1, INS, INSR, INSRR, INVS, IP6K1, IP6K2, IP6K3, IPMK, IPPK, IQGAP1, IQGAP2, IQGAP3, IRF1, IRS1, ITCH, ITGA1, ITGA10, ITGA11, ITGA2, ITGA2B, ITGA3, ITGA4, ITGA5, ITGA6, ITGA7, ITGA8, ITGA9, ITGAD, ITGAE, ITGAL, ITGAM, ITGAV, ITGAX, ITGB1, ITGB2, ITGB3, ITGB4, ITGB5, ITGB6, ITGB7, ITGB8, ITPK1, ITPKA, ITPKB, ITPKC, ITPR1, ITPR2, ITPR3, JAG1, JAG2, JAK1, JAK2, JAK3, JAM2, JAM3, JMJD7-PLA2G4B, JUN, JUNB, JUP, KDR, KEAP1, KIF7, KIT, KITLG, KLK3, KMT2A, KRAS, KRIT1, KSR1, KSR2, L1CAM, LAMA1, LAMA2, LAMA3, LAMA4, LAMA5, LAMB1, LAMB2, LAMB3, LAMB4, LAMC1, LAMC2, LAMC3, LAMTOR1, LAMTOR2, LAMTOR3, LAMTOR4, LAMTOR5, LAT, LCP2, LEF1, LEFTY1, LEFTY2, LIF, LIMK1, LIMK2, LMO7, LOC102723407, LOC102723996, LPAR1, LPAR2, LPAR3, LPAR4, LPAR5, LPAR6, LPIN1, LPXN, LRP11, LRP12, LRP3, LRP4, LRP5, LRP6, LRRC4, LRRC4B, LRRC4C, LTA, LTBP1, MADCAM1, MADD, MAG, MAGI1, MAGI2, MAGI3, MAP2K1, MAP2K2, MAP2K3, MAP2K4, MAP2K6, MAP2K7, MAP3K1, MAP3K14, MAP3K5, MAP3K7, MAP3K8, MAPK1, MAPK10, MAPK11, MAPK12, MAPK13, MAPK14, MAPK1IP1L, MAPK3, MAPK8, MAPK9, MAPKAP1, MAPKAPK2, MAPKAPK3, MAX, MCL1, MDM2, MDM4, MECOM, MED12, MEN1, MET, MGST1, MGST2, MGST3, MICOS10-NBL1, MIOS, MIP, MITF, MLH1, MLKL, MLLT1, MLST8, MMP1, MMP13, MMP14, MMP15, MMP16, MMP17, MMP2, MMP25, MMP28, MMP3, MMP7, MMP8, MMP9, MOS, MPL, MPZ, MPZL1, MRAS, MSH2, MSH3, MSH6, MSN, MTCP1, MTM1, MTMR1, MTMR14, MTMR2, MTMR3, MTMR4, MTMR6, MTMR7, MTMR8, MTOR, MYB, MYC, MYD88, MYH10, MYH14, MYH9, MYL10, MYL11, MYL12A, MYL12B, MYL2, MYL5, MYL7, MYL9, MYLK, MYLK2, MYLK3, MYLK4, NBL1, NCAM1, NCAM2, NCKAP1, NCKAP1L, NCOA1, NCOA3, NCOA4, NECTIN1, NECTIN2, NECTIN3, NECTIN4, NEGR1, NEO1, NF1, NF2, NFASC, NFATC1, NFATC2, NFATC3, NFATC4, NFE2L2, NFKB1, NFKB2, NFKBIA, NGF, NGFR, NKD1, NKD2, NKX2-1, NKX3-1, NLGN1, NLGN2, NLGN3, NLGN4X, NLGN4Y, NLK, NOD2, NODAL, NOG, NOS2, NOS3, NOTCH1, NOTCH2, NOTCH3, NOTCH4, NOTUM, NPM1, NPRL2, NPRL3, NQO1, NR4A1, NR4A2, NRAS, NRCAM, NRXN1, NRXN2, NRXN3, NTF3, NTF4, NTNG1, NTNG2, NTRK1, NTRK2, NTRK3, OCLN, OCRL, OSM, OSMR, P2RY1, PACSIN2, PAK1, PAK2, PAK3, PAK4, PAK5, PAK6, PARD3, PARD6A, PARD6B, PARD6G, PARVA, PARVB, PARVG, PAX8, PCK1, PCK2, PDCD1, PDCD1LG2, PDGFA, PDGFB, PDGFC, PDGFD, PDGFRA, PDGFRB, PDPK1, PECAM1, PFN1, PFN2, PFN3, PFN4, PGAM5, PGF, PHLPP1, PHLPP2, PI4K2A, PI4K2B, PI4KA, PI4KB, PIK3AP1, PIK3C2A, PIK3C2B, PIK3C2G, PIK3C3, PIK3CA, PIK3CB, PIK3CD, PIK3CG, PIK3R1, PIK3R2, PIK3R3, PIK3R5, PIK3R6, PIKFYVE, PIM1, PIM2, PIP4K2A, PIP4K2B, PIP4K2C, PIP4P1, PIP4P2, PIP5K1A, PIP5K1B, PIP5K1C, PITX2, PKN1, PKN2, PKN3, PLA1A, PLA2G10, PLA2G12A, PLA2G12B, PLA2G1B, PLA2G2A, PLA2G2C, PLA2G2D, PLA2G2E, PLA2G2F, PLA2G3, PLA2G4A, PLA2G4B, PLA2G4C, PLA2G4D, PLA2G4E, PLA2G4F, PLA2G5, PLA2G6, PLAAT3, PLAUR, PLCB1, PLCB2, PLCB3, PLCB4, PLCD1, PLCD3, PLCD4, PLCE1, PLCG1, PLCG2, PLCZ1, PLD1, PLD2, PLEKHG5, PMAIP1, PML, POLK, PORCN, PPARD, PPARG, PPIP5K1, PPIP5K2, PPP1CA, PPP1CB, PPP1CC, PPP1R12A, PPP1R12B, PPP1R12C, PPP2CA, PPP2CB, PPP2R1A, PPP2R1B, PPP2R2A, PPP2R2B, PPP2R2C, PPP2R2D, PPP2R3A, PPP2R3B, PPP2R3C, PPP2R5A, PPP2R5B, PPP2R5C, PPP2R5D, PPP2R5E, PPP3CA, PPP3CB, PPP3CC, PPP3R1, PPP3R2, PRICKLE1, PRICKLE2, PRICKLE3, PRICKLE4, PRKAA1, PRKAA2, PRKACA, PRKACB, PRKACG, PRKCA, PRKCB, PRKCG, PRKCI, PRKCZ, PRKD1, PRKD2, PRKD3, PRL, PRLR, PRR5, PSEN1, PTCH1, PTCH2, PTEN, PTGER1, PTGER2, PTGER3, PTGER4, PTGS2, PTK2, PTK2B, PTPN1, PTPN11, PTPN6, PTPRB, PTPRC, PTPRF, PTPRJ, PTPRM, PVR, PXN, RAB35, RAB5A, RAB5B, RAB5C, RAC1, RAC2, RAC3, RAD51, RAF1, RALA, RALB, RALBP1, RALGDS, RAP1A, RAP1B, RAP1GAP, RAPGEF1, RAPGEF2, RAPGEF3, RAPGEF4, RAPGEF5, RAPGEF6, RARA, RARB, RASA1, RASA2, RASA3, RASA4, RASA4B, RASAL1, RASAL2, RASAL3, RASGRF1, RASGRF2, RASGRP1, RASGRP2, RASGRP3, RASGRP4, RASSF1, RASSF5, RB1, RBL1, RBL2, RBX1, RDX, REL, RELA, RELN, RET, RGL1, RGL2, RGS14, RHEB, RHOA, RICTOR, RIN1, RIPK1, RIPK3, RNF152, RNF43, ROCK1, ROCK2, ROS1, RPS6, RPS6KA1, RPS6KA2, RPS6KA3, RPS6KA4, RPS6KA5, RPS6KA6, RPS6KB1, RPS6KB2, RPTOR, RRAGA, RRAGB, RRAGC, RRAGD, RRAS, RRAS2, RSPO2, RUNX1, RUNX1T1, RUVBL1, RXRA, RXRB, RXRG, SACM1L, SCIN, SCRIB, SDC1, SDC2, SDC3, SDC4, SEC13, SEH1L, SELE, SELL, SELP, SELPLG, SENP2, SERPINF1, SESN2, SFRP1, SFRP2, SFRP4, SFRP5, SGK1, SGK2, SGK3, SH2D2A, SHC1, SHC2, SHC3, SHC4, SHH, SHOC2, SIAH1, SIGLEC1, SIPA1, SIPA1L1, SIPA1L2, SIPA1L3, SKAP1, SKP1, SKP2, SLC2A1, SLC38A9, SLC3A2, SLC7A5, SLC9A1, SLC9A3, SLC9A8, SLC9A9, SMAD1, SMAD2, SMAD3, SMAD4, SMAD5, SMAD6, SMAD7, SMAD9, SMARCA4, SMARCB1, SMO, SMURF1, SMURF2, SNAI1, SNAI2, SOCS3, SORBS1, SOS1, SOS2, SOST, SOX17, SP1, SPATA13, SPHK1, SPHK2, SPI1, SPN, SPP1, SPTBN2, SRC, SRPK1, SSH1, SSH2, SSH3, SSX2IP, STAT1, STAT2, STAT3, STAT4, STAT5A, STAT5B, STAT6, STK11, STK4, STRADA, STRADB, SUFU, SYK, SYNGAP1, SYNJ1, SYNJ2, TAB1, TAB2, TAB3, TBC1D7, TBC1D7-LOC100130357, TBK1, TBL1X, TBL1XR1, TBL1Y, TCF7, TCF7L1, TCF7L2, TCL1A, TCL1B, TEK, TELO2, TERT, TET2, TFDP1, TFG, TGFA, TGFB1, TGFB2, TGFB3, TGFBR1, TGFBR2, TGIF1, TGIF2, THBS1, THBS2, THBS3, THBS4, THEM4, TIAM1, TIGIT, TIMP2, TJP1, TLN1, TLN2, TLR2, TLR4, TMPRSS2, TMSB4X, TMSB4Y, TNC, TNF, TNFAIP3, TNFRSF1A, TNFRSF1B, TNFSF10, TNN, TNR, TNS2, TNXB, TP53, TPM3, TPR, TPTEP2-CSNK1E, TRADD, TRAF1, TRAF2, TRAF3, TRAF4, TRAF5, TRAF6, TSC1, TSC2, TTI1, TXNRD1, TXNRD2, TXNRD3, ULK1, ULK2, VANGL1, VANGL2, VASP, VAV1, VAV2, VAV3, VCAM1, VCAN, VCL, VEGFA, VEGFB, VEGFC, VEGFD, VHL, VIM, VTCN1, VTN, VWF, WAS, WASF1, WASF2, WASF3, WASL, WDR24, WDR59, WIF1, WNT1, WNT10A, WNT10B, WNT11, WNT16, WNT2, WNT2B, WNT3, WNT3A, WNT4, WNT5A, WNT5B, WNT6, WNT7A, WNT7B, WNT8A, WNT8B, WNT9A, WNT9B, WT1, XIAP, XPO1, YES1, YWHAB, YWHAE, YWHAG, YWHAH, YWHAQ, YWHAZ, ZAP70, ZBTB16, ZBTB17, ZEB1, ZEB2, ZFYVE16, ZFYVE9, ZNRF3, ZYX
